Source: Rummagene, which extracts columns of genes from supplementary tables. Genes are given as human symbols even where the study used another organism, and not in the table's order.

Genes (6): NFKB1, STAT3, RELA, AHR, SP1, RB1
Column: medi-103-e39731.nxml-Table_1-Name

Paper: PMC11404948
